Paper: PMC9195402
Gene lists read by software from the paper's tables and supplementary files (Rummagene). Names were converted to human gene symbols, whatever the organism studied; row order is not kept.

Column: 41467_2022_31132_MOESM4_ESM.xlsx-ORN8LvsR_Individual_motifs-name; 41467_2022_31132_MOESM4_ESM.xlsx-CXCL4vsR_Individual_motifs-name; 41467_2022_31132_MOESM4_ESM.xlsx-ORN8LCXCL4vsR_Individual_motif-name
Caption: binding based upon the footprinted sequence. Representative footprints for Rel A (NF-κB p65) and AP-**1**  Supplementary Data 1
Genes (563): DLX6 MSX1 ZBTB7C MYOG STAT3 TGIF2LY AR POU3F2 FOXF2 PAX7 MEOX2 PITX3 ETV3 PAX3 HLF MEF2D DMRTA2 CREB3L4 OLIG2 GSC2 TFEB GLIS1 PBX2 ZBTB14 POU2F3 HSF4 ETS2 GLIS2 NR6A1 ZNF341 NRF1 FOXN3 NOTO EGR3 LBX1 MLXIPL ZNF136 ZBED1 PROP1 POU4F1 SCRT2 ELF5 E2F7 POU3F4 POU5F1B PRDM4 GLIS3 VAX2 GATA6 POU1F1 MAFF SPI1 NFYB CREB3L1 IRF8 ZIC4 HOXA5 BATF3 PPARG PAX6 NR4A1 ESRRB TBX21 PLAGL2 MAX ARNT2 YY2 GMEB2 MXI1 USF1 HESX1 NR2F2 PAX5 USF2 ZBTB7B MAFK ELK4 TFAP2E CREM FOXL1 ZNF143 ZBTB6 NFATC2 THAP1 ZNF449 NKX3-2 TP53 RFX2 HIF1A HOXC8 TP73 MYBL2 SMAD3 CUX1 TBX5 GBX2 CEBPD PKNOX1 NR2C1 NR2F1 ZBTB12 PRDM1 BHLHE40 HOXA13 HOXB7 NKX2-2 HMBOX1 GATA1 SREBF1 RXRB MYCN SOX21 RFX3 RHOXF1 TBX3 VSX1 E2F4 LHX1 PROX1 SP3 TBX15 NFAT5 RAX2 ZNF263 NKX2-5 MSGN1 NFE2 ZNF274 NKX6-1 BARX2 FOXA2 NFIX GBX1 E2F3 ATF7 TBR1 ESR2 ZNF354C GATA2 FOXD1 NFE2L2 TP63 ZFP57 SMAD5 KLF16 JUN NFATC4 NR1D2 HOXB6 FOXP1 OSR1 FOXB1 MEF2C GRHL1 HOXD10 TLX2 GATA4 GRHL2 ATF4 PRRX1 E2F2 RELB SOX8 TEAD4 PHOX2B EBF3 GABPA FLI1 NKX2-8 ZFP42 FOXK2 ESX1 YY1 ERG RORA NFIB IRF4 LMX1B PAX4 HEY2 SOX10 ZNF135 DRGX ZKSCAN1 HOXD13 RARA ELF4 EGR1 ZKSCAN5 HOXD8 MAFG HOXC10 KLF2 FOXG1 ZNF382 TGIF2LX FIGLA TCF4 MAF HOXB9 TFAP2B JUND HOXB13 RFX7 GSX1 ISX EVX2 NKX6-2 LHX9 TBX2 TFDP1 OTX2 MGA NFYA STAT1 EBF1 OVOL1 HINFP PBX3 RAX MEIS3 VEZF1 REST CEBPG FOXC2 LMX1A MYF5 FOXC1 ZNF384 HNF4G FOS RORB RFX5 LBX2 CEBPA ELK3 RBPJ NFYC MAFA ESR1 UNCX GATA3 ETV2 MZF1 GLI3 ATF3 CENPB RUNX3 ETV4 ONECUT2 XBP1 KLF4 FOSL2 ZEB1 MSX2 NKX3-1 E2F6 NR2C2 SOX2 ETV5 IRF2 POU4F2 TBX6 IRF1 ZBTB18 ARGFX NFIA NEUROG1 POU3F3 IRF5 JDP2 KLF14 RUNX1 BSX LHX2 MYF6 DUXA E2F1 PITX2 NR1I3 PBX1 SOHLH2 ATOH7 VENTX POU5F1 SIX1 MITF KLF11 ZNF460 GSX2 EGR2 CEBPE BHLHE23 KLF13 KLF10 HOXA4 POU2F2 IKZF1 VSX2 ATF6 IRF7 GATA5 BACH2 SREBF2 ZNF148 ELF2 KLF15 ESRRA LHX6 KLF17 KLF5 HOXD3 MIXL1 NRL ONECUT1 GSC NFIC TCFL5 ZIC3 HOXA1 MEF2B CUX2 HSF1 ZNF282 SCRT1 SRF TFAP4 BCL6B ERF ZBTB33 CREB3 BACH1 SPIC ZNF317 PDX1 SOX14 DLX5 TBX1 NFKB2 HES7 SP4 FOXP3 MYB SOX12 THAP11 OSR2 ZNF684 NR4A2 RORC ETS1 BATF FOXO6 PLAG1 MSANTD3 EHF HNF1B ELK1 HOXC13 MTF1 SOX18 LIN54 ETV1 THRB ELF1 TCF7L2 BARX1 HOXB2 CREB1 ISL2 HSF2 NKX2-3 CTCF MNT NHLH2 NEUROG2 ALX3 SP2 OTX1 HNF1A RUNX2 SNAI3 TFAP2A NR1D1 NR1H4 HES5 HOXC11 RELA TFCP2 ZNF24 OVOL2 HOXD4 EVX1 NR3C1 FOXO4 DPRX ZNF75D MYBL1 POU6F1 TBX20 MEIS1 FOXI1 HES2 TEAD2 KLF6 TBX4 ZBTB7A VDR DBP RXRG FOXO3 CDX2 TEF MYOD1 INSM1 HES6 BARHL2 MNX1 ETV6 TFE3 TCF7 SNAI1 HLTF SOX13 TGIF1 NEUROD1 OLIG3 JUNB ELF3 RFX1 FERD3L GFI1 SP9 TEAD3 EN2 SOX9 MEIS2 KLF3 HOXD12 HOXD9 RREB1 DMRT3 E2F8 PPARD ZNF740 MEF2A HIC2 SOX15 HOXB5 NKX6-3 SIX2 TWIST1 HOXA9 EN1 ZNF528 SHOX HES1 FOSL1 DMRTC2 ASCL1 TBX18 ONECUT3 OLIG1 IRF3 TBX19 IRF6 HOXC12 EGR4 HOXA7 BCL6 FOXK1 BARHL1 FOXE1 ZSCAN29 REL SPDEF PITX1 FOXH1 ZNF410 TFAP2C NR5A1 MLX HOXA10 BHLHE41 HOXC9 NR1I2 SP1 HOXB8 PKNOX2 ZIC1 MSC HOXA6 TFEC FOXA3 TCF3 HOXB4 PAX9 CLOCK IRF9 NFATC1 ZNF652 VAX1 ZNF16 NFKB1 TCF7L1 PAX1 MAZ HOXD11 MEOX1 SPIB GLI2 CDX1 LHX5 DUX4 GCM2 ZBTB26 TEAD1 HNF4A ATF2 HEY1 NHLH1 NR3C2 EMX1 POU2F1 FOXA1 PRRX2 MYC CEBPB HOXA2 NFE2L1 FOXD2 NEUROD2 ZNF140 SNAI2 BHLHE22 EOMES LEF1 CTCFL CDX4 TBXT FEV ZIC5 TBP POU4F3 KLF9 ZSCAN4 SOX4 PHOX2A HAND2 GCM1 HOXC4 NFIL3 RFX4 HOXB3 SP8 EMX2 POU6F2 POU3F1 ZNF682 FOXP2 SRY ZBTB32 NFATC3 TGIF2
